Paper: PMC13700059
Gene lists read by software from the paper's tables and supplementary files (Rummagene). Names were converted to human gene symbols, whatever the organism studied; row order is not kept.

Column: v1.xml-Table_3-Gene_of_interest
Genes (10): BGLAP, CASR, FGF23, SLC20A1, SLC20A2, SLC34A1, SLC34A2, TNFRSF11B, TNFSF11, VDR

Column: skag331_supplementary_data.docx-1-Genes
Genes (14): ACTG1, B2M, BGLAP, FGF23, GAPDH, HPRT1, OAZ1, SLC20A1, SLC20A2, SLC34A1, SLC34A2, TNFRSF11B, TNFSF11, VDR
